Paper: PMC8756505
Source: Rummagene, which extracts columns of genes from supplementary tables. Genes are given as human symbols even where the study used another organism, and not in the table's order.

Column: main.nxml--Gene
Caption: the genes characterized in this study with common susceptibility alleles identified in published GWAS (**Table 3**)  Estimates of FRR explained by truncation and pathogenic missense variants in known susceptibility genesATMBRCA2TP53PALB2STK11CHEK2Total FRR
Genes (6): TP53, PALB2, BRCA2, CHEK2, STK11, ATM
